Paper: PMC8573965
Source: Rummagene, which extracts columns of genes from supplementary tables. Genes are given as human symbols even where the study used another organism, and not in the table's order.

Column: 13046_2021_2168_MOESM1_ESM.docx-0-Unnamed_0
Caption: with those of HN3 and HN4 parental cells (P < 0.01) (Figs. 1B and **S1**)  Additional file 1: Figure S1. Paclitaxel-tolerant persister cancer cells (PCC) are vulnerable to xCT inhibitors. Figure S2. Regulation of fatty acid metabolism in PCC modestly increases ferroptosis. Figure S3. FAO or FAS regulation in PCC modestly increases cellular fatty acids. Figure S4. FAO or FAS regulation has minimal effect on lipophagy in PCC. Figure S5. PGRMC1 expression is related to ferroptosis sensitivity. Figure S6. Immunoblotting in HN4 PCC with scrambled or SIRT1 siRNA transfection and then treated with DMSO or 10 μM erastin for 24 h. Table S1. Correlation of mRNA expression levels between PGRMC1 and other genes from the HNC datasets of TCGA
Genes (7): CD36 SIRT1 MAP1LC3A ATG5 SQSTM1 PNPLA2 MAP1LC3B
